Paper: PMC9647019
Source: Rummagene, which extracts columns of genes from supplementary tables. Genes are given as human symbols even where the study used another organism, and not in the table's order.

Column: DataSheet_1.docx-0-Supplementary_Table_1_Primer_sequences_targeted_ECM_mRNAs
Caption: sub-populations of ABs, MVs, and EXs from different culture conditions ( Figure 2 and **Supplementary Figure 1**)  Click here for additional data file
Genes (5): COL2A1, COL1A1, COMP, ACAN, RUNX2
